Paper: PMC12503076
Gene lists read by software from the paper's tables and supplementary files (Rummagene). Names were converted to human gene symbols, whatever the organism studied; row order is not kept.

Column: ALR-15-1082-s003.xlsx-S3-probe_ID; ALR-15-1082-s013.xlsx-S5-probe_ID; ALR-15-1082-s011.xlsx-S6-probe_ID; ALR-15-1082-s004.xlsx-S12-probe_ID
Genes (1360): CCL24 BAX CES1 DLAT INSM1 MYO1B EGR2 KDM5B CCL28 RMI2 RRM2 ICAM1 ITGB4 S100A9 IL9 APOE A2M FOXRED2 BCL2L1 NOS3 BCL6 UBE3A GNLY IL2RA BUB1 MECOM FABP4 MUC1 ZYX STOX2 ANLN STAT1 APC2 JAK2 CXCR1 FCER1G PDGFC HIF1A NPM1 NCK1 RUNX1 STK32A CD19 RAG1 MAF CDK1 KIF4A EZH2 ASRGL1 ADAM17 CD47 AXL PLEKHG4 CAV1 TEDC2 S100B TFF1 RFC4 ITGA1 SKAP2 CD99 SMPDL3B IL31 XAGE3 SMAD7 TAGLN CSF3R POU2F2 PKM IFI16 CCR8 EBF4 MST1R CCR6 NOX1 RPS19 RAD54L TCF7 CCL15 FPR1 CD1B IFNB1 AUNIP CDCA8 MTFR2 GTF3C1 CCL26 ATF2 MAP4 CD209 IL16 JAK3 KREMEN1 CRMP1 IFNLR1 EBI3 TAL1 EMP1 SCG3 ZNF205 OSM DBF4 CCNA2 CIITA DGAT2 KIF18B PRR11 ALCAM PIK3CD MGA CD180 CALML3 YWHAZ TRAF3 FCMR PGAP4 CKAP2L RPL6 HHLA2 ESPL1 RNASEH2A TRAP1 ABCB1 KLRK1 LYVE1 ZIC5 COCH PSMB9 MMP11 SYK GZMK ORC1 KCNA1 TARP XAF1 MTOR NOD1 IL18BP H2BC9 TAPBP CSF2RA NLRC5 BORA GADD45GIP1 IL27 NEK2 IFNAR1 EPHX3 CEACAM1 CLEC7A RELB CREB1 CCND3 KIR2DL3 DUSP4 CCT5 LIF IHH CEP55 IFI44L HEY2 SCAMP5 KIR3DL3 CDC6 SLAMF6 CXCL12 BAGE PYCR1 CD5 HLA-DPA1 WDR76 IFNL3 TYROBP TRIP13 CTSH NCR3 SOCS3 IL11 CCL5 PBK CX3CL1 NOTCH1 IMPG2 DAPK2 MMP2 RBM24 MAP2K2 KCNK5 CD2 ITGAM HAVCR2 CD40LG ARHGAP11A SRGN NDC1 C1QA CLCA2 SKP2 CCR1 KIFC1 KIF23 SH2D1B POLQ FOXP1 TNFRSF13C TNFRSF25 IL17D NUP107 PTGDR2 SPANXN3 KIF14 PSEN1 CENPI SLFN11 MXD3 GPRIN1 VEGFA DNAH14 FXYD5 ITGA6 TNFRSF8 CARD11 G6PD IRAK1 BATF DGKA TNFRSF10D KHK CIMAP2 ABCG2 CNNM1 GINS4 RDM1 BID ANKRD30A FOXP3 CASP3 RRM1 IRAK3 MMP12 STIL MCM6 CD38 IL13 ENO1 MAGEA10 CLEC4A CCNE2 AURKA CD7 HES1 TOLLIP ETV4 MAP3K5 ICOS PMCH ZAP70 C1QB FMO5 EXO1 CCL16 PXYLP1 STAT3 THY1 AURKB CD14 CEACAM8 CDK6 HLA-DMA ASCL1 CLSPN CTSL LMNB1 AICDA LGALS3 CD33 SV2A IKBKG CCR9 SPIN4 IFI27 ZWILCH MAP4K1 TRAT1 MYH11 CEP250 TAGLN3 ALOX5 GBP1 IKZF4 CDH15 CHRM2 LAMC3 IL22RA2 DLGAP5 THBS1 LGALS9 MMP9 FUT5 CCNB1 LGALS1 CD244 CCR4 CXCR2 FGD6 KRT13 BMP7 ID3 CD27 EMX2 DCN CD52 ABCB11 ERCC6L PFKFB3 PF4 MAPK1 IFITM2 TRAF6 ESCO2 CD59 KCNH2 TYK2 TNFRSF1A IL36R CHST10 MSR1 FOS MLANA IL15 SNAI1 CMKLR1 GGT7 TLR3 KIR2DL4 FAM161A CNTLN KRTCAP3 MSH4 ATG16L1 IL19 TAGAP NRP1 SOX2 KIR2DL1 MSH5 SOX9 MND1 DPYSL4 CDKN1B SLAMF8 IL10RA IL20RB MAGEA12 FAM111B CCL2 XCL1 DLD C1orf56 SKA1 BRCA1 IDH2 IFNGR1 PRR15L RAD51 LAPTM5 WDHD1 PKMYT1 IFITM1 PDHA2 LIPE MERTK OAZ1 DIPK1B KIF2C CSF2RB CHMP4B NOTCH3 CD83 TEK TWIST2 CCR2 ATG5 TNFRSF11B IL1B SDHA ID2 KSR2 CLDN3 FANCI ABL1 PIF1 LRP1 IL33R KHDRBS2 IFIH1 PTK7 SPANXN4 CD8A MAP2K7 FCRLA PCLAF AGER CXCR4 FCER2 TNFRSF10C IKZF3 CD48 PDHX RPS6 PSMD7 EPSTI1 CD4 LAIR2 ENTPD1 PYGL CCL17 MAP2K1 KLF2 TK1 ENG CENPA RACGAP1 NRL SALL2 PLK4 IFI6 MAPK11 TAP1 CCRL2 IL33 TGFBI HEXIM2 ABCF1 GZMM FASLG IDO2 TRIM29 PCNA EHD2 ITGA4 AIF1 RTN1 KRT34 TNFSF8 ERBB3 TNFSF13B KRT7 ATF1 CR2 JAML SMPD3 IL20RA PLAU CRISPLD1 POLR2A NUCLEOLIN PIK3CA CHRM3 FEN1 ANAPC1 MCM7 SAMHD1 CD160 RHOG MOB3A TNFSF4 MYH10 MAPK14 IL22 HCAR1 CENPW CD44 ORC6 PABIR2 FZD3 MAPK8 HORMAD1 NUDT1 BMP6 HPN HLA-DQB2 SPTLC3 COL3A1 KLHDC9 NFATC4 FLT1 IRF7 ITGAE DYNC2I1 FN1 CCL4 OCLN PTPRCAP FBLN1 HELLS CENPL TREM1 CCL23 ATG7 CCL20 TNFRSF4 BATF2 CD79B CXCL9 TLR5 IL23R GPI IRAK4 RPL38 PTPRC SUZ12 SEMA4D PPIA NKG7 CD28 IFNAR2 DSC3 TNF MS4A4A TNFRSF1B KIR3DS1 CXCL6 CXCL10 MYO5C TACC3 CYP27A1 EWSR1 FLT3 TPX2 HJURP CX3CR1 PBX1 TNFRSF18 LY96 HMMR MAPKAPK2 OLR1 RELA CASP8 HMOX1 CKAP2 SERINC2 CASP10 KIT SLC31A2 CD163 TLR2 CREB5 RND2 IL18 PTGER1 C3AR1 LTB FAS DONSON CDKN1A DSE MS4A2 SH2D1A IL1A GATA3 TCL1A TLR1 ITPKC TNFAIP8 CSK PYCARD FEZ1 CD6 TLR10 CD247 SIGLEC5 AKT3 ACTG2 CYLD IL17C ABCC6 PDP1 MADCAM1 UPK2 SAMD9 PGF PPARD HLA-DPB1 ADA CD72 IL17RB SUSD3 GSDME FOLH1 DSG3 GTSE1 MEF2C TBK1 IKBKB IL4 LTB4R LYN CCL21 SHFL IL32 IL15RA IFNG PPBP CD40 KIR3DL1 LY86 SPC25 CYBB BCL10 CXCR6 XCR1 ITGA5 IL12RB1 CDK4 CLEC12A ASF1A IL4R IQGAP3 NCAPG CD276 CLEC4C CCNE1 MX1 TGFBR2 TCF19 WNT7B HLF TNFRSF12A CDC25C BLNK CCL1 ARG2 C11orf71 EP300 NUSAP1 HSPA1A LTBP1 EFNA4 SVIL NMRAL1 MAB21L2 STAT6 NTN3 ARHGEF26 LST1 MAP3K1 DPP4 COL1A1 UHRF1 IFIT1 TLR4 CDC45 LTK IL17F IL2RB DOCK9 VCAM1 PDCD1 GABRA5 CTAG2 PKP1 SACK1B PIMREG MAP3K7 HMX2 SYT4 ESYT2 C5 OPTN CXCL11 JCHAIN USP9Y SPANXN5 IL34 ITGA3 MBL2 KLRG1 H2AZ1 KIF20A SYT17 SPP1 IRF4 HORMAD2 HLA-C KRT6A MICB PTPN7 SNAI2 LRG1 VWDE TAP2 SPINK1 STAT5A TDO2 MYOF TACSTD2 TLR9 LOXL1 CHIT1 HLA-DRA IL3RA ITGB2 TNFAIP3 NFKBIA ADD2 TNFSF18 CDC7 TLR8 IRF8 PDLIM1 NFKB2 MYOCD ITGA2 SLAMF1 ROR2 STAT5B IL6 TIRAP TNFRSF21 TCL1B ETS2 IL7R CDC25A SERPINB2 PVR FAM222A CBLB BRIP1 C3 KLRB1 ADRB2 EGR3 COL1A2 IFNL4 PRKCE ANPEP TICAM1 CD1E LCN2 CD22 PTEN IFIT3 HMGCS2 SMAD3 KIR3DL2 IL24 ADORA2B NCR3LG1 S100A12 TNFRSF17 IL21R RAB5IF CD1C IL3 CLEC9A KLRD1 IL6R PDK2 DUSP6 CA4 STING1 MARCO TIGIT MR1 KRT8 RRAD ICAM3 SKA3 PML HNF1A VSIR TRIM59 JAKMIP3 ELK1 FUT4 FLI1 IL26 CCR3 NT5E TROAP MCM2 IRGM PLK1 IRAK2 ABCC2 NTRK2 CDCA5 ANP32B IKZF1 CCL25 BTLA HCAR2 GATA2 TNFSF11 CD5L HRAS ATP5PB IL2 PNOC MLF1 TWIST1 IL10 CORO1A THBD POC1A HPDL MTNAP1 ASPM DEFB1 TSG101 GDF15 MNDA CPA3 CCL27 SPOP IGSF6 AKT1 IRF2 PHF10 CCNF IL12A CCL11 TNFRSF10B CXCL3 DNMT1 NPR3 EGFR IL11RA CD70 CHUK CCL18 KRT16 OAS1 GRAP2 PKLR PTGER3 APAF1 HNF1B BIRC5 IL18R1 CD63 ECT2 KNL1 EME1 RB1 TMPO MPO FOXJ1 CD8B PDCD1LG2 ALOX15B CTNNB1 LGSN KRT5 LAG3 MTDH PRDM1 CTBP1 WASHC4 TTK SERPINE1 LILRB2 ARG1 IL13RA1 ANXA1 E2F2 NFATC3 ATG12 ICAM4 PDK3 PLAUR PLA2G7 IL5 CCR5 OAS2 IFIT2 ST6GAL1 CASP4 GAD1 AHR CD86 PSEN2 XAGE2 IL17A CHGA F13A1 CDCA3 IL17RA TNFRSF10A RNFT2 LCK HLA-DQB1 BEX1 IRS1 SERPINB5 TNFRSF11A LIMA1 NLRP3 BUB1B ARHGAP11B ITGB3 HEY1 CLEC5A OAS3 S100A8 TNFSF10 BNC1 PDGFRB GZMA CHDH CD24 STAT2 HLA-E KRT19 IL7 KPNA2 ACP6 RAD51AP1 UPK3A CD79A CSF1 PAGE4 CXCL5 TUBB STAT4 VSNL1 ISG20 HSD11B1 HDC PLA2G6 MPPED1 ERBB2 SSX1 ETS1 KIF15 PSMB6 CD226 HLA-DOA KIR2DS4 RGS20 HLA-A PSMB10 TGFB2 ADGRE5 RPS7 MKI67 DMBT1 UBE2C SLC11A1 NOS2 LILRB1 FANCA SPIB M6PR TESC TRAF2 IL1RN ZNF74 TPSAB1 BRMS1L RUNX3 CXCR3 LMNA TMBIM1 SLAMF7 CD34 REL THAP11 IGF1R IFNL1 CD68 GBP5 PPM1E ULBP1 APP DIAPH3 MAGEA1 SERPINB7 FOXA1 FOXO1 MYH9 IFITM3 REV3L CDH1 CXCL8 ITLN2 ATXN1 CDH5 SHCBP1 IBSP BMI1 PDHA1 IL5RA GUSB TEX14 RAC1 LRBA CD3D MAP2K4 TBX21 HGF HASPIN F2RL1 PRF1 ACTR3B TRIM22 IL17B CD58 FOXG1 WNT5A DHX40 TCF12 IRF9 CR1 ID4 CPE NEIL3 TYMS NCF1 PDK4 FCAR NDC80 HLA-DOB CASP1 TIMP1 IL12RB2 HK1 CXCL14 PDHB PDK1 RRAS2 TREM2 CDT1 SLC35B1 CD274 MAGEC2 CLEC6A NKX2-1 TNFRSF13B CCL22 DDIAS HLA-DRB1 RIGI CENPH SPC24 NFATC1 IDH1 TICAM2 LTA NCR1 CDC20 MAD2L1 TOP2A RIC8A DLX6 ADCY1 FANCD2 CKLF PSMB7 GCK MSH3 CXCR5 IRF3 SELE REPS1 PATZ1 FCGR2B CREBBP DCLRE1A FAP PECAM1 PLEKHG6 MYD88 CEACAM6 UNC5D TLR7 KLRF1 GLB1L2 BST2 IGFBP3 MT2A CCL7 SP100 IL12B EEF2 CCL8 BRCA2 TNFRSF9 CCR7 PRG2 MAGEA4 ARMCX6 CSF1R MAP2K6 SYCP1 TP53 RIPK2 PTPN11 MRC1 MS4A1 WARS1 CLEC2B RPSA MME DTL L1CAM ASF1B TXNIP HMBS ARHGDIB MIF ACKR3 CASP5 WNK2 SGO2 BTK MEAK7 CCL19 EIF2A SLC25A3 PPARG SMAD2 CD55 CCR10 PTGER4 MSH2 FYN XAGE5 IL1R1 KDR CCDC138 CEBPB IGF2R RNF4 AXIN1 CTRC NGFR PRKCD SIGIRR ICAM2 MAGEC1 FOXM1 TNFSF13 IKZF2 ITGB1 ATM TLR6 ELL3 TRABD2A TNFSF14 PDLIM3 BLK PRAME FYB1 SPDL1 CXCL16 RNF149 CTSS IL6ST GZMB GPR18 CD80 MAGEB2 CXCL2 OIP5 PODXL2 CD53 MCM10 TAB1 CD84 LILRA4 KIF5C FLVCR1 CTSG IL13RA2 IL1RAP IL10RB LAT VWF SPANXB1 CSF3 LYZ HLA-DQA2 VTCN1 PTPN6 RORC POU2AF1 TXLNA AXIN2 IL23A FPR2 LAMP3 PFKFB4 CEACAM5 MELK CD3E HLA-B AADAT LCP1 SOCS1 ADORA2A CD200 DAPL1 SELPLG TFRC HSP90B1 PTGER2 CCL13 TGFB1 VEGFC SPI1 SOCS5 EFNB3 IL22RA1 LTBR NOD2 TP63 IL2RG ATOH1 BEX2 IL25 HERC6 EGR1 CCL3 SPANXN1 PAGE5 NECTIN2 IDO1 PMEL FCRL2 TGIF2 BCL2 PSRC1 SAMD12 E2F7 NFKB1 MSH6 GLIPR1 HLA-G NCAPH KRT17 EIF2AK2 HLA-F HMGB1 ETV1 CCL14 IL20 CGREF1 ISG15 CSF2 NCAPG2 CDKN2A ITGAL MAPK3 TRIM21 CD96 FADD PIK3CG GPR19 SLC2A1 GZMH MRAP2 LY9 PAGE1 FRYL NEFL PAGE3 IL21 CAMP SPINK5 TNFRSF19 EYS KRT18 CENPF TNFSF12 CIP2A IRF5 TGFBR1 NCAM1 TNFSF9 ZEB1 PRDM6 IFNL2 IFIT5 UBA6 DST TNFRSF14 SIT1 CD37 ITGB7 CXCL13 NUF2 PRC1 PTGS2 CD74 IFI35 DEPDC1 ZNF14 CD69 SP110 LOXL2 PTGS1 HES5 HLA-DMB CENPE EPCAM CENPU DDX5 IL9R TNFSF15 SERPINA1 CDKN3 UBE2T CRTAM SGO1 MYC FGFR3 ZBTB46 ABL2 BCL2L11 FICD PSMB5 EEF1G CD1D LAMP1 CD3G ITK IL1R2 PSMB8 HEYL AS3MT SOD1 ICOSLG HLA-DQA1 SPN MYBL2 CCNB2 PAX5 ITGAX CRP SLC27A2 CD1A CDCA2 RBX1 FLT3LG HK2 CCND1 B3GAT1 IRF1 SELL MICA CXCL1 JAK1 CTLA4 ABHD1 EOMES CMA1 VAV1

Column: ALR-15-1082-s003.xlsx-S3-HUGO_ID; ALR-15-1082-s010.xlsx-S4-HUGO_ID; ALR-15-1082-s013.xlsx-S5-HUGO_ID; ALR-15-1082-s011.xlsx-S6-HUGO_ID
Genes (1375): RUNX1 HASPIN IL20 RMI2 TNFSF13 FEN1 HK2 ITPKC CREB5 ATG12 HHLA2 CSK ESYT2 PSMB8 ETS2 SP110 COCH ADD2 SLC25A3 MAGEA1 MST1R ZEB1 GGT7 NLRC5 POLR2A IL33R CENPA HLA-DOB DDX5 PDK1 SCAMP5 ITGA2 IFITM2 CTSL GADD45GIP1 FCGR3A IDH1 NOTCH1 LRBA CD244 APP NCAPG ADORA2A BCL10 ABCF1 CALML3 TRIM59 RB1 INSM1 CASP8 LIMA1 FCAR CCL22 PRG2 MAP4K1 IL5RA FANCI SHFL IRF1 IRF9 CIP2A KLRF1 STAT6 CD48 KRT8 CDC25C NGFR GZMM NEFL SPN BATF C3 IRAK3 STAT5A SLC27A2 IL2RG CXCL2 XCR1 FBLN1 IL18 ITGAX ETV4 KCNH2 CD84 PTGER2 PDGFC CAV1 TNFRSF8 RBX1 IL34 CD69 SIGLEC5 DEFB1 CLEC4A HES5 TROAP IFNL2 MAGEA10 TLR5 MYH11 IL19 BTK LY86 IL13 ENG MAPK11 ENO1 HMOX1 KIR3DL1 TP63 CASP1 CTRC EHD2 SELL CDKN1B MLF1 CDKN3 RAG1 BUB1B RPL6 SPIN4 RAC1 MAPK8 PSMB7 NCR3LG1 ITK CD6 HMBS PYCR1 CD200 TCL1B PIK3CG ELL3 MYOF EIF2AK2 CIITA DAPL1 TSG101 KHDRBS2 CDK6 TREM1 UHRF1 CCL28 CLSPN EMX2 NFKB2 XCL1 RTN1 NUP107 CXCR1 FAP CEBPB IRF7 VEGFC MAP3K5 DLAT MYO1B ABCG2 IL17F PATZ1 LAIR2 DGKA C3AR1 SKA3 F13A1 ABCC6 PTPRCAP IHH SP100 IDO1 ICOS STOX2 LGALS3 GBP5 NFKBIA IL15 KLF2 FAS MND1 TNFRSF13B CXCR3 LTBP1 ARHGAP11B CCL19 LYZ FAM222A AIF1 AADAT TICAM2 CD1B EIF2A UPK2 KIF15 IFNAR1 MRC1 TNFSF10 CSF2RB TNFSF9 SDHA PBX1 KCNK5 HLA-C TPSAB1 CYBB FPR1 GSDME PGAP4 TNFSF12 MGA CCNE1 KLRB1 KRT34 BEX2 CEACAM5 TYMS HJURP CCL7 SKP2 SPANXN5 ITGAL G6PD VSNL1 FUT5 PYGL C1QB FCER1G DTL NEK2 ARMCX6 XAGE2 LIPE IL13RA1 TLR9 MAGEA4 CD63 PIF1 IL4 HLA-DMB CLEC12A XAGE5 CHRM2 ICAM2 CD160 MEAK7 KIFC1 KLRK1 HK1 TNFSF15 XAGE3 WNK2 CSF2RA RRM2 GAD1 PTGER1 PRDM6 HORMAD2 CDC45 IL24 SLFN11 FZD3 MRAP2 FASLG SPC24 MTOR CDCA3 GNLY EXO1 ISG20 CD58 DSE TNFRSF4 ITGAM ALOX5 CENPH ITGA5 HEYL CD40 PTGS1 SGO1 CD37 APOE CTSH GCK DNMT1 THAP11 CCL8 LCK LAG3 CLEC7A ESPL1 TCL1A ARHGDIB NUSAP1 IFI6 ANAPC1 FCER2 CCL1 TPX2 CCR4 SPANXN1 MAPK3 TNFSF4 PKP1 CLDN3 TMBIM1 TIMP1 LCN2 IL13RA2 SAMD12 CASP10 TNFRSF10A HPN CD22 CD44 SLAMF6 ANP32B CXCL14 PDP1 CD8B AXIN2 ID2 IL22RA1 SERPINA1 TOLLIP TLR6 TNFSF11 DYNC2I1 PTPN6 VTCN1 TRAF3 SYK CDC20 IL11RA MADCAM1 RPS19 IL4R EPCAM DST WARS1 CD7 CENPE CDC25A LTK MMP12 EGR2 H2BC9 LAMP3 LAPTM5 DPYSL4 CD83 HMGB1 MYBL2 MICA PDHA1 A2M KIR2DL4 IL1RAP DCLRE1A IL1R2 RIGI NOTCH3 TAP1 ZNF74 MPPED1 SERINC2 MAP2K6 MAGEC1 PLEKHG4 ADA TLR1 GPR19 NFKB1 HIF1A POU2F2 KDR KIR3DL3 CCNB2 TGFBR1 ICOSLG TNFRSF10C HMMR DSC3 STK32A HPDL CX3CR1 CCL17 LGSN IL26 RRAS2 THY1 CDC7 RFC4 RND2 CKAP2L PTGDR2 KIF2C IL10 MAPK14 TEDC2 ELK1 CXCL11 GZMA C1orf56 TEK IFITM1 OCLN FRYL NKG7 IL23R ATF1 TLR3 KIR3DL2 GUSB CLEC2B SLC2A1 ALOX15B PLAU FOXRED2 TRAP1 FLT3 NMRAL1 CASP5 ORC6 IFIT2 FCGR2A OAS1 HLA-E KIF5C ABCB1 CD4 LAMC3 HLA-DQB1 CEACAM6 CD99 IL7R CSF3 JCHAIN CTSS HLA-DPA1 LTB4R STAT5B KRT16 ABHD1 SMAD7 CTSG CR2 ALCAM CPA3 APAF1 KSR2 HMX2 IL12A TNFRSF11A CXCR2 CR1 KREMEN1 SUSD3 CD38 RELA TARP MAPKAPK2 CRISPLD1 RRM1 SMAD2 SELE HNF1B IL3 ROR2 SIGIRR PSEN1 SERPINB5 FOXM1 ATG16L1 MR1 CTAG2 IL1RN KHK TNFRSF17 SYCP1 ZAP70 PLK1 TBK1 OAS3 IL33 BORA CDH1 CDCA8 CD86 IBSP PRR11 CCNA2 NEIL3 EYS PAGE5 CXCL8 KIR3DS1 UPK3A WDHD1 PPARD IFITM3 CD3E HELLS IL10RA C4A HNF1A TCF19 CLEC5A CCL14 LY9 SV2A CD5 TTK DLGAP5 TNFRSF1A VEGFA PDK4 MARCO MCM10 F2RL1 KRT18 BRMS1L MAF SPI1 CD40LG SPDL1 MTDH PTK7 LILRA4 LILRB1 BIRC5 LTA TNFRSF1B MTNAP1 DBF4 TCF7 SELPLG CXCR5 CTAG1A PSMB6 MUC1 CDCA2 HLA-B IFI16 HEXIM2 MBL2 IL23A CD68 TEX14 MCM6 KRT6A NOD1 TNFRSF18 THBD CCR7 ITGA6 ITGB3 TNFRSF25 SPC25 KIF20A SOCS5 PAGE4 IL18BP CDT1 S100A12 NFATC4 ADORA2B ARHGAP11A FABP4 NOS2 TGIF2 FYN CHIT1 COL1A2 MYOCD SPANXN3 CRMP1 CXCL10 CLEC4C SSX2 GPI TXNIP SKAP2 ASF1A TRIM21 BAGE4 SNAI2 FUT4 CCL25 TNFRSF9 IL21 FCMR IL6R PDK3 TLR7 EME1 CPE JAK3 PML CCL26 NPR3 TNFRSF11B NOX1 BAX BCL2L1 WNT5A CGREF1 IRF4 GBP1 RAD51 HSD11B1 POU2AF1 MXD3 CORO1A CDH15 EGR3 CCL15 EBI3 MNDA CD70 TWIST2 IL27 PDCD1LG2 BATF2 DAPK2 PAGE1 CDH5 TNFRSF10D TAGAP CSF1R PLA2G6 CCL3 STIL EGR1 HLA-DQB2 CD53 SKA1 CD96 FEZ1 CCL16 SH2D1A PXYLP1 M6PR IL2 VAV1 TNFRSF12A IL12B OLR1 IFNLR1 RNASEH2A ULBP1 CD33 CD8A ITGA4 UBA6 STAT2 SERPINE1 CENPW SSX1 ERBB3 PDLIM3 ITGB1 IFNL4 CCL27 PSEN2 ETV1 FOS TIGIT TNFRSF10B CEACAM1 CD226 DPP4 HEY2 PGF IL9R IL17C TUBB RBM24 SLC11A1 COL3A1 PLAUR CLEC6A TESC MAP4 ECT2 CEACAM8 NUDT1 MAB21L2 RPSA PSRC1 RIC8A ID3 NOD2 BLNK CLCA2 GINS4 BST2 PRC1 PMCH ZBTB46 SOX9 L1CAM SEMA4D HLA-DPB1 ICAM1 ARG1 LYVE1 LOXL2 HCAR2 ANXA1 SOD1 SPINK5 CCNB1 TLR4 CEP250 MYH9 IL2RA IL21R FGD6 CXCR4 TCF12 FANCD2 MME XCL2 CCR8 ITGB2 TRIM29 PRKCE IL7 TNFSF13B TNFSF14 CCDC138 NUF2 NCK1 CCND1 GZMK BAGE TNFSF18 TNF BID POC1A JAK2 STAT3 ZNF205 CD247 MICB IL12RB2 ENTPD1 FYB1 RDM1 HLA-DOA NDC1 MMP9 CASP4 C1QA NCR3 MOB3A DNAH14 IL17RA EZH2 BRCA2 BMP6 RAD51AP1 NCF1 S100B CDKN1A CSF2 CD274 SMPD3 PFKFB4 CCR1 TREM2 IFNL1 CENPI KPNA2 NOS3 TYK2 HLA-DQA2 CTLA4 ASCL1 IKZF4 BCL6 LMNB1 CD14 IL1R1 TNFAIP3 LRP1 MSH4 TAP2 NCR1 SYT17 GZMH REV3L IFIT3 CMKLR1 SLAMF8 RNFT2 RHOG SGO2 ATM TOP2A ID4 SVIL IL17RB CXCR6 GABRA5 IL17D TRAF6 TNFRSF19 PPM1E MAP3K1 SUZ12 KDM5B PIK3CA CXCL12 MECOM AGER CCL24 TAGLN PODXL2 CREB1 PDLIM1 NCAPG2 ETS1 MAGEA12 PRDM1 BLK CENPL TRIM22 KIR2DL5A FLVCR1 CHST10 FCRL2 IFIH1 IL20RA ATF2 SPTLC3 SYT4 RACGAP1 AICDA ZIC5 ZYX MAPK1 CCR3 IDH2 CRP CES1 CD47 TBX21 DIAPH3 MCM2 CTBP1 HSPA1A CBLB EFNB3 PSMB9 ITGB4 CCL4 NFATC3 ACP6 CDKN2A TNFRSF21 VWF TIRAP IRAK2 KLHDC9 PDK2 ICAM3 BMP7 OSM MAP2K7 TAL1 HSP90B1 SLC35B1 CD180 TRAT1 WASHC4 HLA-A ACTG2 FOXA1 IRF2 RGS20 TAPBP ATG7 ASRGL1 KLRG1 KIR2DL1 IL10RB HLA-G IRF8 AURKA UBE3A SERPINB7 ADAM17 EGFR PKMYT1 MMP11 IKBKB MAGEB2 SAMD9 RPL38 MKI67 LAT IKBKG ACKR3 PAGE2 CDCA5 PTGER4 DCN ASF1B FCGR1A FLT3LG NT5E PYCARD FOXO1 CD1D OIP5 IL3RA PDHX HLA-DMA IFNB1 ERBB2 TACSTD2 RNF149 SOCS3 WNT7B IL18R1 IGF1R ARG2 CD19 S100A9 ERCC6L CCNE2 BNC1 BCL2 IL2RB IRAK4 THBS1 CXCL6 NFATC1 GPRIN1 GATA2 ATOH1 AXL DGAT2 CYP27A1 AURKB XAF1 KIF4A GTSE1 MYH10 DEPDC1 IFNG WDR76 MAGEA3 SPINK1 CCL21 E2F2 HEY1 YWHAZ ITGAE CREBBP IFIT5 NRL PLA2G7 IRAK1 PIK3CD FLT1 VWDE CCR2 RORC PBK JAKMIP3 PHF10 EOMES TGFBR2 NDC80 PTEN POLQ IL5 CIMAP2 IRF5 SERPINB2 IFI35 SPP1 CD3D AS3MT CX3CL1 CD163 RAB5IF PRF1 IL15RA CXCL3 MX1 CD2 IL9 REL ATF3 IDO2 GPR18 CD79A IL6 TGFB1 SHCBP1 PSMB5 FPR2 CD79B PLEKHG6 IL25 HGF MTFR2 CD74 TRABD2A DUSP4 IFNL3 CARD11 NKX2-1 LRG1 PTPN7 HLA-DQA1 LYN EEF2 IL32 ABCB11 TICAM1 PRR15L PCLAF BMI1 IL20RB TGFB2 PF4 CTNNB1 IL12RB1 MS4A4A TLR2 CDK4 CD28 PMEL TNFAIP8 ATXN1 TFRC IFIT1 CD209 HAVCR2 CXCL5 MEF2C EBF4 RRAD PAGE3 MS4A1 CCND3 LOXL1 HORMAD1 NECTIN2 CCL23 IQGAP3 PSMD7 FADD BRIP1 ITLN2 KIF18B CAMP RPS7 TNFRSF14 CCR5 ADGRE5 PSMB10 CD27 KIT H2AZ1 CHDH MAP2K1 TDO2 PTPRC TGFBI SPANXB1 CD1A HES1 PTGS2 IGFBP3 PAX5 IFI44L NCAPH MSH5 FANCA CDK1 MAGEC2 NLRP3 IKZF1 AXIN1 CCNF NRP1 CCR10 IKZF3 DUSP6 EPHX3 SH2D1B IFNGR1 HDC LTB SOX2 CNTLN RIPK2 OAZ1 CSF3R SPIB TP53 SRGN CCRL2 CHUK ABL1 MSH2 IKZF2 TYROBP BRCA1 IRF3 KRT19 CMA1 DOCK9 CKAP2 HMGCS2 MSH6 FICD CXCL1 PABIR2 ARHGEF26 GTF3C1 CCL20 GDF15 CCL11 ITGA1 IGF2R COL1A1 AKT3 HLA-DRB1 TRIP13 EWSR1 GATA3 CSF1 TAB1 FLI1 IL6ST CD24 ESCO2 ORC1 CCT5 SOCS1 CLEC9A CCL2 CYLD POU5F1 CKLF STING1 CD1E BUB1 CD1C TNFRSF13C SLAMF7 PPBP TRAF2 PDHA2 PTGER3 GLB1L2 EMP1 TLR8 PNOC CCR6 HLA-F SPANXN4 IL17B PDCD1 CD52 KRT5 SAMHD1 CENPF LILRB2 SALL2 EFNA4 LAMP1 PPIA PIMREG PRKCD DHX40 CD55 E2F7 MYC LTBR LIF GLIPR1 MERTK IFNAR2 PVR CNNM1 FOXP3 MCM7 ADCY1 LY96 C11orf71 ABL2 MSH3 ASPM KIR2DS2 BCL2L11 MIF CRTAM KNL1 ST6GAL1 MAP2K4 MYD88 TACC3 MYO5C FMO5 CD72 HLF TK1 CD3G KIF14 SPOP CD80 FOXP1 MAP2K2 AKT1 NPM1 XAGE1B IFI27 CEP55 KRTCAP3 KRT17 TWIST1 PDGFRB MS4A2 IL17A IL16 OAS2 AUNIP ATG5 ANKRD30A OPTN FXYD5 IL31 FOXG1 DLX6 CD276 DLD IL22RA2 MMP2 IL22 B3GAT1 SMPDL3B MSR1 PRAME DDIAS NTRK2 S100A8 ITGB7 FAM111B CXCL9 DONSON PDHB CA4 SLC31A2 UNC5D PPARG RNF4 SLAMF1 LST1 RPS6 CHGA TXLNA USP9Y KIR2DS4 STAT4 MAP3K7 IL36R CHRM3 IL1A KRT13 FCRLA IMPG2 MPO PECAM1 FGFR3 CCL5 LGALS1 NUCLEOLIN TFF1 ACTR3B IGSF6 DSG3 KRT7 KIR2DL3 HRAS KCNA1 VSIR SIT1 TNFSF8 JAK1 TLR10 KLRD1 PTPN11 LCP1 HLA-DRA ZWILCH EP300 FN1 FCGR2B LMNA MLANA NTN3 ISG15 REPS1 CD34 SACK1B UBE2T CCR9 PKLR RUNX3 DIPK1B AHR ITGA3 DMBT1 VCAM1 TMPO GRAP2 LGALS9 C5 CXCL13 CD59 EEF1G PCNA STAT1 FAM161A ANPEP FOXJ1 MELK HERC6 PLK4 GZMB KIF23 CHMP4B SNAI1 JAML ICAM4 ZNF14 ADRB2 CDC6 HCAR1 APC2 BEX1 CCL13 SCG3 IL11 EPSTI1 MAD2L1 RELB PFKFB3 CCL18 ANLN ABCC2 TAGLN3 IRS1 FOLH1 KIR2DL2 PKM UBE2C IRGM BTLA IL1B CD5L MT2A SMAD3 CENPU RAD54L CXCL16 CASP3 NCAM1

Column: ALR-15-1082-s010.xlsx-S4-probe_ID
Genes (1342): DST CLEC7A FANCI TICAM2 PTPN6 MYOCD IKZF4 CDC45 SERPINB5 KLRG1 IL26 GGT7 IL7R IFNB1 LY96 TLR2 SAMD12 TIGIT CLSPN SOCS3 HORMAD1 CTSH MYH10 CASP1 NPR3 EEF2 CD1B CCL26 MX1 NFATC1 KREMEN1 MYH11 ERBB2 VCAM1 CXCL16 CD1A KRT6A IL2RG SAMD9 DUSP4 HES5 CCL7 TNFSF14 SPTLC3 CCNB1 HSD11B1 ACP6 TSG101 SUZ12 ABCC6 ALCAM MAPK8 CSF2RB LST1 CD27 MAP2K6 CRISPLD1 RNF149 TLR5 SERPINB2 TP53 NKG7 OAS1 EME1 GZMM SNAI1 RELA ICAM3 RRAS2 IFI27 ARHGAP11A IL31 CEACAM5 MS4A1 VEGFA NCF1 HK1 IL2RB RUNX1 CRP MKI67 TXLNA MELK BCL10 IRS1 MMP12 CCR10 CKLF CCNE1 PYGL CCL23 IRF5 TNFSF9 ANP32B TCL1A ISG20 IFNG LAMP3 MCM2 MPPED1 TPSAB1 MAGEA10 DDIAS TMBIM1 EGR3 CENPW CD33 H2BC9 NOX1 FUT4 LTK DIPK1B BATF2 CCL18 KLRB1 SH2D1A DCN HEXIM2 DSE IRAK3 SHCBP1 KIR3DL2 SYT17 RAD51 BRCA2 ETV1 TOLLIP LILRB2 SOD1 GPI IFIH1 CASP3 MBL2 PNOC IFI35 MEAK7 ADORA2A ITGA1 LTA IL9R TNFSF8 KRT7 GATA3 PSMB5 APP IFNAR2 TEX14 PRG2 CGREF1 ISG15 TAP1 RRAD PIF1 APAF1 CD4 SELE LRP1 PPM1E IL1A PDGFC CHRM3 RPS6 KHK SPOP WARS1 BLK CAV1 PML MLF1 CSF3 SGO1 PBX1 TNFRSF13C ITGA2 NTRK2 SOCS1 CSK PRR11 PMEL MST1R GTSE1 ATM SPANXB1 CCL21 EBF4 CCL15 RPS19 CD180 PLA2G7 CCND1 MUC1 SAMHD1 TWIST1 MYOF ITGA4 FOXM1 ADAM17 FCER1G MOB3A CD37 BAX CD160 HEY2 SLC25A3 ZBTB46 GPR18 IMPG2 CD2 SPANXN4 FCRL2 SMAD3 NCK1 PTPN11 G6PD CCL8 HPN KIT SKA1 IDO2 MR1 ANXA1 PGAP4 LAPTM5 NRL CDCA3 IL12RB1 LIF TNFRSF18 SP110 PRDM1 NOTCH1 MYO1B UBE2T CD99 HASPIN SYK SLC35B1 MAGEB2 IDH2 MAPK14 DONSON RDM1 CNTLN BMP6 PIK3CA OAS3 ID4 CLEC4C LOXL2 ABCB1 LAIR2 CCR1 HMBS IKZF1 AICDA FLI1 IL18 CCL1 OIP5 GCK CLEC4A CCL27 UNC5D PSMB8 ESYT2 ESCO2 CHMP4B IL18R1 SLC31A2 IBSP REL MSH4 PDHA2 IGSF6 ABCB11 TNFRSF19 KLRD1 PPBP CDKN1B BEX1 GUSB MCM6 ICOSLG EWSR1 SLC2A1 RAB5IF CEP55 NRP1 PPIA NUDT1 IFNGR1 EPHX3 CD69 DAPL1 IHH ITK MXD3 ABHD1 F13A1 KCNK5 TAGAP CD3E CORO1A CRTAM ITGAX MAPK3 BAGE EGR2 SPINK1 LMNA CSF3R CXCL11 KNL1 CXCL2 STAT6 LTBP1 IDO1 PDCD1LG2 GTF3C1 ADCY1 RACGAP1 RRM2 GPRIN1 RPS7 TAGLN3 IL17A SELL RND2 IL22RA1 CCL11 PIK3CG IRF1 NFKBIA ARG2 XAGE3 ULBP1 C11orf71 SLAMF1 LMNB1 MAP2K2 USP9Y H2AZ1 NFATC3 HMGB1 SPDL1 TRAF6 S100A12 IL18BP MSH2 CCL4 CDC7 IQGAP3 IL27 ATP5PB TMPO NMRAL1 PKM CDH1 PDHB PSMB9 TWIST2 TCF19 RIGI MAB21L2 C3 ACTR3B BMI1 SVIL AURKA MME TNFSF15 ADA SERPINA1 IL11 IL3RA CXCL5 NOS2 CCL2 KRT5 VWDE NCAPH TRIM59 NDC1 ITGB2 SRGN B3GAT1 IL17B SPC24 CHRM2 PKMYT1 ZWILCH FGD6 GLIPR1 TRAF2 TNFRSF13B CD200 KLHDC9 EEF1G DDX5 IL17RA CCR8 FAM111B MLANA SIGLEC5 RRM1 TNFRSF10D IL12RB2 PLAU GRAP2 RIPK2 KIR3DS1 IL32 IRF2 PRDM6 CHIT1 SDHA GNLY IGFBP3 ACKR3 CHDH TYMS MAP4K1 PLA2G6 CEACAM1 ATOH1 SOCS5 SEMA4D MTOR TRAP1 IRAK4 NECTIN2 MICB MRAP2 LOXL1 CD80 SOX9 AXIN2 DGAT2 DBF4 CCND3 CXCL1 TYK2 NOD2 ASCL1 MYH9 CHUK PECAM1 IL1B ADORA2B FOXP3 MAGEA12 RBM24 KDM5B LRG1 CCR7 BEX2 BLNK IL2 CD52 KIF2C STOX2 TNFSF11 GLB1L2 KIF18B ATG16L1 TNFRSF12A ABCF1 FBLN1 HORMAD2 ALOX5 TREM1 POLQ ARG1 FOXJ1 CTRC SLC27A2 PDHX STAT3 NCAPG2 CPE DEFB1 BIRC5 EPSTI1 MARCO TLR10 CD44 COL1A2 IL33 PSMD7 DPYSL4 BMP7 NCAM1 NLRP3 RPSA CPA3 JAKMIP3 TNFRSF1B TLR8 IRF7 PAGE4 LGALS9 FAS CXCL9 XAF1 LIMA1 FANCD2 PSMB7 TNFSF13B PDK1 MMP9 HGF BORA CX3CL1 CCL22 MS4A2 ECT2 BCL2L11 CENPA ZIC5 PODXL2 PTEN ZAP70 RFC4 CA4 IRF3 CDKN1A CDCA2 CCL17 RPL38 HJURP CXCL8 IFI16 SYT4 FANCA CD163 TCF7 EOMES AURKB TNFRSF9 TUBB NPM1 UPK3A CTNNB1 MICA PRKCD HMGCS2 CEP250 GBP1 A2M DNAH14 MS4A4A LTB FXYD5 TRIM29 ERBB3 CCL3 CCL16 TICAM1 CDH15 CIITA IL12B PSEN2 MAGEA1 CD74 TESC JAK2 BNC1 MAGEC2 IFITM1 PDK3 ENO1 XCR1 SPANXN3 IFNLR1 IFI44L CCL5 SYCP1 IL20RB GINS4 CCR6 CENPF FEZ1 MYC FOXO1 SMAD7 HLF TGFB1 CD274 VAV1 PFKFB4 DPP4 SKP2 CDCA8 HCAR1 ICOS MERTK RTN1 FOXG1 CSF2RA CIMAP2 DOCK9 FZD3 OAS2 KRT13 JAK3 TLR7 MSR1 FUT5 FCRLA PAGE5 WASHC4 RBX1 CD8B TOP2A KRT8 IL21 IGF2R BRCA1 CD86 IRF4 APC2 F2RL1 HMMR SUSD3 EXO1 PDK2 KIR2DL3 IRF9 SNAI2 CARD11 CALML3 STK32A PDP1 CD40 RNF4 DLD PSEN1 AKT3 ITGAM GATA2 TNFRSF10C ENTPD1 UPK2 WDHD1 KIR3DL1 PATZ1 MAPK11 GADD45GIP1 EMX2 MYBL2 WNT5A DUSP6 KLRK1 TRIM21 TAGLN PRC1 CENPI ZNF205 SPANXN1 IL9 IL10RB CSF1 MSH3 KSR2 NFKB2 LRBA SCG3 TGFBR2 HCAR2 GZMB IDH1 DCLRE1A EFNA4 HHLA2 CD40LG KPNA2 LCN2 RELB PLK4 LCP1 RNFT2 M6PR SERINC2 PPARD PTGS2 TAPBP CCNA2 PTGER1 WNK2 MGA POU2F2 CDKN2A FGFR3 TNFRSF8 SLAMF6 FADD DLAT MTDH CTSS TNFRSF11B IRF8 NFATC4 BID GZMA CXCR5 CCR2 RAD51AP1 HEYL CENPU IL12A GSDME ITGB1 IFITM3 TGFBR1 ITGB3 AUNIP IL10 TNFRSF11A PDGFRB ABL2 IFI6 IL15 DNMT1 IFNL4 PLAUR CLEC2B LYVE1 MAD2L1 CREBBP PTGER4 CHGA TNFAIP8 ITLN2 ETS1 CD68 TXNIP CD5L AXIN1 GPR19 IFIT1 RB1 CD1C UBE3A TGFBI SOX2 SSX1 TREM2 WDR76 TBX21 CD24 TNFRSF10A CD209 FYN ARHGAP11B MAP2K1 IFIT3 DSG3 ARHGDIB RGS20 EIF2A IL23A CCL19 FOS CSF2 CD48 EP300 ZEB1 XCL1 ETS2 IL25 TLR4 KRT19 CEBPB GZMK CLEC9A PDK4 HEY1 TDO2 BCL2 FICD AADAT PTPN7 SPIN4 CES1 CLCA2 ITGA3 TEK CXCR1 SKAP2 ATF2 CXCR2 ITGA5 IL1R2 POLR2A ITGA6 HSPA1A GAD1 TRAT1 TRIM22 ZYX MMP2 UBE2C TPX2 CASP10 CLDN3 OLR1 HPDL ADD2 KRT17 STAT2 IRAK2 HIF1A LAMC3 DYNC2I1 CTBP1 IL1RAP CENPH PHF10 NEK2 CD28 PF4 KCNH2 HDC HNF1B MAP3K7 CCR5 STIL VSIR CD1D POC1A CXCL12 IL1R1 SPN COCH CLEC5A EGFR ARMCX6 IL4 MCM10 STAT1 TNFSF10 TNFSF12 BRIP1 XAGE2 GDF15 UHRF1 CD276 RUNX3 NUF2 GABRA5 TNFSF13 KIR2DS4 KLRF1 TFF1 CD34 DGKA C5 MAP4 ITGAL MT2A HES1 BCL2L1 IL4R LIPE ABCG2 CD59 PAGE1 CXCR4 FCER2 NCAPG NGFR SIT1 TIMP1 CIP2A IL21R PFKFB3 NCR3LG1 FABP4 ITGB7 SMPD3 OSM TIRAP C1QA SACK1B C1orf56 HERC6 VSNL1 ATG5 FAM161A GZMH CENPE CCL13 IFITM2 CHST10 JAK1 BUB1B LAT L1CAM UBA6 PTGER3 FPR1 CCDC138 ID3 CCRL2 PTGDR2 IL17D LAG3 ANPEP CXCL3 REV3L RHOG RNASEH2A CD3G TNFRSF4 CD47 KIR3DL3 OPTN FLT1 ORC6 NUP107 TBK1 TFRC SH2D1B KCNA1 PTGER2 BATF CD96 LTB4R IL7 FCMR HK2 RMI2 IL10RA SHFL CXCL10 ESPL1 ICAM4 LYZ CCNB2 MTFR2 MIF CDC6 MCM7 KIFC1 CYLD IFIT5 IL22RA2 LTBR IL17F COL1A1 FN1 SLC11A1 POU2AF1 ALOX15B CX3CR1 CXCR6 ZNF14 FLT3 CDC20 PDCD1 SP100 DLX6 SPANXN5 MAGEA4 RAD54L PIMREG LGALS1 ASF1B FPR2 ASPM IL16 TAB1 CD22 TNFRSF1A PDLIM1 PSRC1 CD226 CD63 DAPK2 CREB1 CCL25 CYP27A1 PCNA KRTCAP3 CD14 PLK1 PRKCE LY86 IKBKB KIF5C MEF2C PRR15L PTPRCAP TNF DLGAP5 E2F7 PKLR FASLG FEN1 PGF CLEC6A FAP PXYLP1 CCL20 PLEKHG4 ELL3 PKP1 CD3D TARP EHD2 ACTG2 TNFAIP3 TRIP13 CCT5 TTK CCL28 TAL1 TCF12 NT5E TGIF2 FLVCR1 JCHAIN EGR1 CDCA5 CCL24 ETV4 ORC1 ANKRD30A FOXA1 AXL KRT18 FCGR2B TNFSF18 BRMS1L LY9 PAX5 ITGAE TLR6 TNFRSF10B CASP8 TNFRSF17 IL5RA TP63 PPARG ITGB4 TNFRSF25 MADCAM1 IL22 CASP4 CXCR3 TACC3 CEACAM8 CD38 MAF CTAG2 NCR1 ITPKC IL17RB IL33R CD247 PAGE3 IFNAR1 CD244 HELLS HMX2 LILRB1 SERPINE1 ARHGEF26 CDC25C IRAK1 ATG7 IL6ST SPI1 MNDA ELK1 MAGEC1 CEACAM6 ST6GAL1 CD19 NUSAP1 PTPRC CD79B CDK1 MAP2K4 RAG1 APOE CD84 SPIB CCR3 ATG12 DMBT1 FYB1 NFKB1 NCR3 SERPINB7 LAMP1 IL15RA ID2 SKA3 ICAM1 YWHAZ IL5 TACSTD2 RPL6 CD55 CREB5 FOLH1 STAT5A CRMP1 S100B KIF23 AKT1 ASF1A CASP5 SELPLG IL6 KLF2 MYD88 NUCLEOLIN CMA1 MND1 BUB1 AHR NKX2-1 SGO2 IKZF2 IL17C ADGRE5 DSC3 KRT34 E2F2 CDK6 KIF4A IL24 CLEC12A SMPDL3B CD58 CD53 ASRGL1 IL11RA ANLN TLR9 HAVCR2 TLR1 C3AR1 VEGFC TRABD2A GBP5 KIF14 KIR2DL1 SMAD2 PYCR1 IL6R ZNF74 TNFRSF21 PIK3CD EBI3 CD6 IL13 DIAPH3 NDC80 ATF1 PSMB6 MECOM CDH5 KDR MMP11 BTLA ERCC6L COL3A1 CKAP2L CXCL14 SCAMP5 FMO5 NTN3 NLRC5 IL3 HNF1A THAP11 VWF XAGE5 TRAF3 CSF1R CCL14 MAP3K1 DHX40 IL13RA2 IKBKG THY1 TAP2 STAT5B IL34 CCR4 BST2 MTNAP1 MRC1 PRF1 FOXP1 MPO IFIT2 LYN EYS ROR2 MAPK1 CDC25A AGER MSH6 CTSG CXCL6 TROAP IL20 STAT4 FRYL SALL2 PRAME CMKLR1 IFNL3 SLAMF7 HMOX1 TCL1B CNNM1 CCNE2 MAPKAPK2 MAP2K7 CCR9 TK1 NOTCH3 NEIL3 IL23R IL1RN STING1 PTK7 IRGM FLT3LG ADRB2 CD8A SLFN11 IFNL1 THBD HSP90B1 ANAPC1 ABL1 ATXN1 CD5 PVR IL20RA IL19 CTSL SIGIRR IGF1R OAZ1 CD79A KRT16 KHDRBS2 IL36R BCL6 AS3MT CCNF SPINK5 SLAMF8 MYO5C PSMB10 CYBB ICAM2 THBS1 PTGS1 CXCL13 NEFL ABCC2 NOS3 SPP1 EIF2AK2 CD7 CAMP FOXRED2 NOD1 SPC25 S100A9 DTL VTCN1 CR1 CD72 SV2A CDT1 IL13RA1 CDK4 EFNB3 EPCAM TNFSF4 ENG MSH5 CD83 JAML IKZF3 HRAS KIF15 FCAR TGFB2 RAC1 TYROBP CTLA4 REPS1 LGSN DEPDC1 CD1E TEDC2 CDKN3 KIR2DL4 CENPL RORC INSM1 PDHA1 MAP3K5 AIF1 IFNL2 PLEKHG6 RIC8A BTK LILRA4 EMP1 LCK CKAP2 CR2 CBLB PABIR2 IL2RA PMCH PCLAF PYCARD PBK EZH2 WNT7B CD70 TLR3 C1QB LGALS3 FAM222A KIF20A TNFRSF14 OCLN PDLIM3 S100A8

Column: ALR-15-1082-s008.xlsx-S7-gene_name
Genes (92): LYN MAD2L1 ASPM UBE3A CD70 HJURP IRF9 BORA ATG12 TIRAP AIF1 HLA-DRB1 RPS7 TGFBR2 ATG7 CCR7 EBI3 TNFRSF4 PDLIM1 PHF10 CD226 IL4R CLEC7A IL6 SEMA4D C3AR1 JAK3 KLRB1 CSF3 STAT2 LAPTM5 CXCL13 CCNE2 UBE2T FOXP3 STAT5B CES1 CKAP2 CD47 PML CD55 PTPRC AXL IFNG STAT3 CX3CR1 IKBKB KIF14 TRAF2 BUB1 TNFAIP3 TNFSF18 CCNB2 CEACAM1 KIF20A FCER1G LAMC3 HLA-G DNAH14 CARD11 NFKBIA ALOX5 CDC20 NUP107 KCNH2 CXCL16 ITGAM FADD FCGR1A TREM1 PSMB10 MCM6 SPDL1 TP53 IFIT5 CD86 RAD51 CDK1 KIF23 CD1B IL10RB ANPEP CD40 DLGAP5 CENPE HMGB1 CD19 SLAMF6 HIF1A TNFRSF14 CCL21 IL17A

Column: ALR-15-1082-s005.xlsx-S8-gene_name
Genes (88): BCL6 FADD IL6 IL20 NFKBIA EXO1 TLR3 PSEN1 TNFRSF13B CXCR6 PML HGF TLR9 AXL CTNNB1 LCK TNFSF9 TGFB2 IL4R TGFB1 RORC TIRAP SELL LRP1 CXCL12 IL15 CDC25C CD1B CD47 CCL13 VEGFA IL1R1 CCNE2 BIRC5 TESC LYN EGR3 CD34 CLEC4A HAVCR2 MX1 IFIT5 ASPM MERTK TLR4 TP53 SELPLG HLA-DRB1 CX3CR1 CSF1 PDGFRB SPDL1 CLEC7A HJURP CXCL3 HLA-E ITGB7 FCGR2B CEBPB CTSH MCM6 HLA-DQA2 ITGA1 CTRC CCL18 KLF2 CD84 CD86 CCND1 LILRB2 HLA-DOA TNFRSF4 IL17A AIF1 SEMA4D TFRC PATZ1 IL33 EGFR CTSG KIF20A TNFRSF1B CD24 CCL28 TNFSF14 LMNB1 ITGA2 EBI3
